Paper: PMC10694995
Gene lists read by software from the paper's tables and supplementary files (Rummagene). Names were converted to human gene symbols, whatever the organism studied; row order is not kept.

Column: 12964_2023_Article_1373.nxml--Neoplasm_type
Caption: 66. Furthermore, their prognostic potential in predicting disease outcomes has also been demonstrated. Tables **1**  The regulation and function of polyamine in carcinogenesisMYC/MAT1ApositiveSMOMAT2AnegativeMYCN
Genes (10): AMD1, APC, BGLAP, GC, HYCC1, MAT2A, MTAP, MYC, MYCN, PTEN

Column: 12964_2023_Article_1373.nxml--Target_gene
Genes (5): MAT1A, MAT2A, MYC, MYCN, SMO
